Paper: PMC8096206
Gene lists read by software from the paper's tables and supplementary files (Rummagene). Names were converted to human gene symbols, whatever the organism studied; row order is not kept.

Column: fgene-12-629475.nxml--Gene
Caption: **Table 2**  Previously reported genes in the NUSAP1 communityNEK2KIF4AASPMCENPFTPX2KIF18BCDC25CDLGAP5NUSAP1MKI67UBE2CHMMRBUB1BBIRC5CDK1KIF11RRM2KIF20AISG15GTSE1FOXM1CCNB2CCNB1PRC1KIF15ZWINTOIP5BUB1CEP55EZH2GDP-15KIAA0101MELKMMP1MYBL1PBKRIPPLY3TOP2ATYMS
Genes (38): HMMR, CCNB2, TOP2A, NEK2, EZH2, ISG15, CEP55, PCLAF, ASPM, UBE2C, RRM2, KIF4A, KIF20A, NUSAP1, KIF11, OIP5, GTSE1, BUB1B, CENPF, MMP1, CDK1, BUB1, FOXM1, KIF18B, MELK, TYMS, TPX2, CCNB1, ZWINT, MKI67, RIPPLY3, CDC25C, BIRC5, DLGAP5, MYBL1, PBK, KIF15, PRC1
